Source: Rummagene, which extracts columns of genes from supplementary tables. Genes are given as human symbols even where the study used another organism, and not in the table's order.

Genes (474): ALX3, ARGFX, ARNT2, ASCL1, ATF2, ATF4, ATF6, ATOH7, BACH1, BARHL1, BARX1, BARX2, BATF, BATF3, BCL6, BCL6B, BHLHE22, BHLHE23, BHLHE40, BHLHE41, BSX, CDX1, CDX2, CDX4, CEBPA, CEBPD, CENPB, CLOCK, CREB1, CREB3L1, CTCF, CTCFL, CUX1, CUX2, DLX5, DLX6, DMRT3, DRGX, DUX4, DUXA, E2F3, E2F6, E2F8, EBF1, EBF3, EGR1, EGR2, EGR3, EGR4, EHF, ELF1, ELF2, ELF3, ELF4, ELF5, ELK4, EMX1, EMX2, EN1, EN2, ERF, ERG, ESR1, ESR2, ESRRA, ESRRB, ESX1, ETS1, ETS2, ETV1, ETV2, ETV3, ETV4, ETV5, EVX1, EVX2, FERD3L, FEV, FIGLA, FLI1, FOS, FOSL2, FOXA1, FOXA2, FOXA3, FOXB1, FOXC1, FOXC2, FOXD2, FOXE1, FOXF2, FOXG1, FOXH1, FOXI1, FOXK1, FOXK2, FOXL1, FOXO4, FOXO6, FOXP1, FOXP2, FOXP3, GABPA, GATA2, GATA4, GATA6, GBX1, GBX2, GCM1, GFI1, GLI2, GLI3, GLIS1, GLIS2, GRHL2, GSC, GSC2, GSX1, GSX2, HAND2, HES1, HES2, HES5, HES6, HES7, HESX1, HEY1, HEY2, HIC2, HIF1A, HINFP, HLF, HLTF, HMBOX1, HNF1A, HNF1B, HNF4A, HNF4G, HOXA1, HOXA10, HOXA13, HOXA2, HOXA4, HOXA5, HOXA6, HOXA7, HOXB13, HOXB2, HOXB3, HOXB4, HOXB5, HOXB6, HOXB7, HOXB8, HOXC10, HOXC13, HOXC4, HOXC8, HOXD3, HOXD4, HOXD8, HOXD9, HSF1, HSF2, HSF4, IKZF1, INSM1, IRF1, IRF3, IRF4, IRF5, IRF7, IRF8, IRF9, ISL2, ISX, KLF10, KLF11, KLF13, KLF14, KLF15, KLF16, KLF17, KLF2, KLF3, KLF4, KLF5, KLF6, KLF9, LBX1, LBX2, LEF1, LHX1, LHX2, LHX5, LHX6, LHX9, LIN54, LMX1A, LMX1B, MAF, MAFA, MAFF, MAFG, MAFK, MAX, MAZ, MEF2A, MEF2B, MEF2C, MEF2D, MEIS1, MEIS2, MEIS3, MEOX1, MEOX2, MGA, MIXL1, MLX, MNT, MNX1, MSANTD3, MSC, MSGN1, MSX1, MSX2, MTF1, MXI1, MYB, MYC, MYCN, MYF5, MYF6, MYOD1, MYOG, MZF1, NEUROD1, NEUROD2, NEUROG1, NEUROG2, NFAT5, NFATC1, NFATC2, NFATC3, NFATC4, NFE2L1, NFIA, NFIB, NFIC, NFIL3, NFIX, NFKB1, NFKB2, NFYA, NFYB, NFYC, NHLH1, NHLH2, NKX2-2, NKX2-3, NKX2-5, NKX2-8, NKX6-1, NKX6-2, NKX6-3, NOTO, NR1D1, NR1D2, NR1H4, NR1I2, NR1I3, NR2C1, NR2C2, NR2F1, NR2F2, NR4A1, NR4A2, NR5A1, NR6A1, NRF1, NRL, OLIG1, OLIG2, OLIG3, ONECUT1, ONECUT3, OSR1, OSR2, OTX2, OVOL1, OVOL2, PAX3, PAX4, PAX7, PAX9, PBX1, PBX2, PBX3, PDX1, PHOX2A, PHOX2B, PITX1, PKNOX1, PKNOX2, PLAG1, PLAGL2, POU1F1, POU2F1, POU2F2, POU2F3, POU3F1, POU3F2, POU3F3, POU3F4, POU4F1, POU4F2, POU4F3, POU5F1, POU5F1B, POU6F1, POU6F2, PPARD, PPARG, PRDM1, PRDM4, PROP1, PROX1, PRRX1, PRRX2, RARA, RAX, RAX2, RBPJ, REL, RELA, RELB, REST, RFX1, RFX2, RFX3, RFX4, RFX5, RFX7, RORA, RORB, RORC, RREB1, RUNX1, RUNX2, RUNX3, RXRB, RXRG, SCRT1, SCRT2, SHOX, SIX1, SIX2, SMAD3, SMAD5, SNAI1, SNAI2, SNAI3, SOHLH2, SOX10, SOX15, SOX4, SP1, SP2, SP3, SP4, SP8, SP9, SPDEF, SPI1, SPIB, SPIC, SREBF1, SREBF2, SRF, SRY, STAT1, STAT3, TBP, TBX1, TBX15, TBX18, TBX2, TBX20, TBX3, TBX4, TBX5, TBX6, TCF3, TCF4, TCF7, TCF7L1, TCF7L2, TCFL5, TEAD1, TEAD2, TEAD3, TEAD4, TFAP2A, TFAP2B, TFAP2C, TFAP2E, TFAP4, TFDP1, TFE3, TFEB, TFEC, TGIF1, TGIF2, TGIF2LX, TGIF2LY, THAP1, THAP11, TLX2, TP53, TP63, TP73, TWIST1, UNCX, USF1, USF2, VAX1, VAX2, VDR, VENTX, VEZF1, VSX1, VSX2, YY1, ZBTB12, ZBTB14, ZBTB18, ZBTB26, ZBTB33, ZBTB6, ZBTB7A, ZBTB7C, ZEB1, ZFP42, ZFP57, ZIC1, ZIC3, ZIC4, ZIC5, ZKSCAN1, ZKSCAN5, ZNF135, ZNF136, ZNF140, ZNF143, ZNF148, ZNF16, ZNF24, ZNF263, ZNF282, ZNF317, ZNF341, ZNF354C, ZNF382, ZNF384, ZNF410, ZNF449, ZNF460, ZNF528, ZNF652, ZNF682, ZNF684, ZNF740, ZNF75D, ZSCAN4
Column: pnas.2212578120.sd06.xlsx-Motifs_vAE_comparedtoAEvall-Unnamed_2
Caption: Dataset S06 (XLSX)  Click here for additional data file

Genes (308): ALX3, ARGFX, ARNT2, ASCL1, ATF2, BACH1, BARHL1, BARX2, BHLHE40, CDX1, CDX2, CDX4, CEBPA, CTCF, CTCFL, CUX1, CUX2, DLX5, DLX6, DRGX, DUXA, E2F6, E2F8, EBF1, EBF3, EGR1, EGR2, EGR3, EGR4, EHF, ELF1, ELF2, ELF4, ELF5, EMX1, EN2, ERG, ESR1, ESR2, ESRRB, ESX1, ETS2, ETV1, ETV4, ETV5, EVX1, EVX2, FERD3L, FIGLA, FLI1, FOXA1, FOXA2, FOXB1, FOXC1, FOXC2, FOXD2, FOXE1, FOXG1, FOXH1, FOXK1, FOXK2, FOXP2, GLI2, GLI3, GLIS2, GRHL1, GRHL2, GSX2, HES1, HES2, HES6, HES7, HESX1, HIF1A, HINFP, HNF4A, HNF4G, HOXA1, HOXA10, HOXA2, HOXA5, HOXA6, HOXA7, HOXB13, HOXB2, HOXB4, HOXB5, HOXB6, HOXB7, HOXB8, HOXD3, HOXD4, HOXD8, HOXD9, IKZF1, INSM1, IRF1, IRF3, IRF4, IRF7, IRF8, ISL2, KLF10, KLF11, KLF13, KLF14, KLF15, KLF16, KLF17, KLF2, KLF3, KLF4, KLF5, KLF6, KLF9, LHX1, LHX2, LHX5, LIN54, LMX1A, MAFF, MAFK, MAZ, MEF2A, MEF2B, MEF2C, MEF2D, MEIS1, MEIS2, MEIS3, MGA, MIXL1, MLX, MNX1, MSC, MTF1, MYB, MYCN, MYF5, MYF6, MYOD1, MYOG, MZF1, NEUROD1, NEUROD2, NFAT5, NFATC2, NFATC4, NFIB, NFIC, NFIX, NFKB1, NFKB2, NHLH1, NHLH2, NKX2-3, NKX2-5, NKX2-8, NKX6-1, NR1D2, NR1H4, NR1I3, NR2C1, NR2C2, NR2F1, NR2F2, NR4A1, NR4A2, NR5A1, NR6A1, NRF1, OLIG2, OLIG3, ONECUT1, ONECUT3, OVOL1, OVOL2, PAX3, PAX4, PAX5, PBX1, PBX2, PDX1, PHOX2A, PHOX2B, PKNOX2, PLAG1, PLAGL2, POU1F1, POU2F1, POU2F2, POU2F3, POU3F1, POU3F2, POU3F3, POU3F4, POU4F1, POU4F2, POU4F3, POU5F1, POU5F1B, PPARD, PRDM1, PROP1, PRRX2, RARA, RAX, RBPJ, REST, RREB1, RUNX3, RXRB, RXRG, SCRT1, SCRT2, SIX1, SIX2, SMAD3, SNAI1, SNAI2, SNAI3, SOHLH2, SOX10, SOX15, SOX4, SP1, SP2, SP3, SP4, SP8, SP9, SPDEF, SPI1, SPIB, SPIC, SREBF1, SREBF2, STAT1, STAT3, TBP, TBX15, TBX18, TBX3, TBX4, TBX5, TCF3, TCF4, TCF7, TCF7L1, TCF7L2, TCFL5, TEAD1, TEAD2, TEAD3, TEAD4, TFAP2A, TFAP2B, TFAP2C, TFAP2E, TFAP4, TFCP2, TFDP1, TFE3, TFEB, TFEC, TGIF1, TGIF2, TGIF2LY, THAP1, THAP11, THRB, TLX2, TP63, TP73, UNCX, VAX1, VAX2, VENTX, VEZF1, VSX1, VSX2, YY1, ZBTB14, ZBTB18, ZBTB26, ZBTB33, ZBTB6, ZBTB7C, ZEB1, ZIC3, ZIC4, ZKSCAN5, ZNF135, ZNF136, ZNF148, ZNF16, ZNF263, ZNF317, ZNF354C, ZNF384, ZNF410, ZNF449, ZNF460, ZNF528, ZNF652, ZNF682, ZNF684, ZNF740
Column: pnas.2212578120.sd06.xlsx-Motif_vAE_comparedtoE8_25pmNCC-Unnamed_2
Caption: Dataset S06 (XLSX)  Click here for additional data file

Genes (440): ALX3, ARGFX, ARNT2, ASCL1, ATF2, ATF4, ATF6, ATF7, BACH1, BARHL1, BARX1, BARX2, BATF3, BCL6, BCL6B, BHLHE22, BHLHE23, BHLHE40, CDX1, CDX2, CDX4, CEBPA, CEBPE, CENPB, CREB1, CREB3L4, CREM, CTCF, CTCFL, CUX1, CUX2, DBP, DLX5, DRGX, DUXA, E2F1, E2F2, E2F3, E2F4, E2F6, E2F7, E2F8, EBF1, EBF3, EGR1, EGR2, EGR3, EGR4, EHF, ELF1, ELF2, ELF3, ELF4, ELF5, ELK1, ELK3, ELK4, EMX1, EN2, ERF, ERG, ESRRB, ESX1, ETS1, ETS2, ETV1, ETV2, ETV3, ETV4, ETV5, ETV6, FERD3L, FLI1, FOS, FOSL1, FOSL2, FOXA1, FOXA2, FOXA3, FOXB1, FOXC1, FOXC2, FOXD1, FOXD2, FOXE1, FOXF2, FOXG1, FOXH1, FOXI1, FOXK1, FOXK2, FOXL1, FOXN3, FOXO3, FOXO4, FOXO6, FOXP1, FOXP2, FOXP3, GABPA, GATA5, GBX1, GBX2, GFI1, GLI2, GLI3, GLIS2, GLIS3, GMEB2, GRHL1, GRHL2, GSC2, GSX1, GSX2, HAND2, HES1, HES2, HES5, HES6, HES7, HESX1, HIC2, HIF1A, HINFP, HLF, HLTF, HMBOX1, HNF1A, HNF1B, HNF4A, HNF4G, HOXA1, HOXA10, HOXA13, HOXA2, HOXA4, HOXB13, HOXB2, HOXB3, HOXB4, HOXB5, HOXB6, HOXB9, HOXC11, HOXC12, HOXC13, HOXC4, HOXC9, HOXD10, HOXD11, HOXD12, HOXD3, HOXD4, HOXD9, HSF1, HSF4, IKZF1, INSM1, IRF1, IRF2, IRF3, IRF4, IRF7, IRF8, ISL2, ISX, JDP2, JUN, JUNB, JUND, KLF10, KLF11, KLF14, KLF15, KLF16, KLF17, KLF2, KLF3, KLF4, KLF5, KLF6, KLF9, LBX1, LBX2, LEF1, LHX2, LHX5, LHX6, LHX9, LIN54, LMX1A, LMX1B, MAFF, MAFG, MAFK, MAX, MAZ, MEF2A, MEF2B, MEF2C, MEF2D, MEIS1, MEIS2, MEIS3, MEOX1, MGA, MIXL1, MLX, MNT, MNX1, MSANTD3, MSC, MTF1, MXI1, MYB, MYBL1, MYC, MYCN, MYF5, MYF6, MYOD1, MYOG, MZF1, NEUROD1, NEUROD2, NEUROG1, NEUROG2, NFAT5, NFATC1, NFATC2, NFATC3, NFATC4, NFIB, NFIC, NFIX, NFKB1, NFKB2, NHLH1, NHLH2, NKX2-2, NKX2-3, NKX2-5, NKX2-8, NKX6-1, NKX6-2, NOTO, NR1D1, NR1D2, NR1H4, NR1I2, NR1I3, NR2C1, NR2C2, NR2F1, NR2F2, NR4A1, NR4A2, NR5A1, NR6A1, NRF1, OLIG1, OLIG2, OLIG3, ONECUT1, ONECUT2, ONECUT3, OSR2, OVOL1, OVOL2, PAX1, PAX3, PAX4, PAX5, PAX6, PAX7, PBX1, PBX2, PBX3, PDX1, PHOX2A, PHOX2B, PKNOX1, PKNOX2, PLAG1, PLAGL2, POU1F1, POU2F1, POU2F2, POU2F3, POU3F1, POU3F2, POU3F3, POU3F4, POU4F1, POU4F2, POU4F3, POU5F1, POU5F1B, PPARD, PPARG, PRDM1, PROP1, PRRX1, PRRX2, RARA, RAX, RAX2, REL, RELA, RELB, REST, RFX1, RFX2, RFX3, RFX4, RFX5, RORB, RORC, RREB1, RUNX3, RXRB, RXRG, SHOX, SIX1, SIX2, SMAD3, SNAI1, SNAI2, SNAI3, SOHLH2, SOX10, SOX15, SOX21, SOX4, SP1, SP2, SP3, SP4, SP8, SP9, SPDEF, SPI1, SPIB, SPIC, SREBF1, SREBF2, SRY, STAT1, STAT3, TBP, TBR1, TBX15, TBX18, TBX20, TBX3, TBX4, TBX5, TBX6, TBXT, TCF3, TCF4, TCF7, TCF7L1, TCF7L2, TCFL5, TEAD1, TEAD2, TEAD3, TEAD4, TEF, TFAP2A, TFAP2E, TFAP4, TFDP1, TFE3, TFEB, TFEC, TGIF1, TGIF2, TGIF2LX, TGIF2LY, THAP1, THAP11, THRB, TLX2, TP53, TP63, TP73, TWIST1, UNCX, USF1, USF2, VAX1, VAX2, VDR, VENTX, VEZF1, VSX1, VSX2, YY1, YY2, ZBED1, ZBTB12, ZBTB14, ZBTB18, ZBTB26, ZBTB32, ZBTB33, ZBTB6, ZBTB7A, ZBTB7B, ZBTB7C, ZEB1, ZFP42, ZIC1, ZIC3, ZIC4, ZIC5, ZKSCAN5, ZNF135, ZNF136, ZNF140, ZNF148, ZNF16, ZNF263, ZNF274, ZNF282, ZNF317, ZNF341, ZNF354C, ZNF384, ZNF410, ZNF460, ZNF528, ZNF652, ZNF682, ZNF684, ZNF740, ZNF75D, ZSCAN4
Column: pnas.2212578120.sd06.xlsx-Motif_vAEcomparedtoE8_5pmNCCval-Unnamed_2
Caption: Dataset S06 (XLSX)  Click here for additional data file

Genes (312): ALX3, ARGFX, ARNT2, ASCL1, ATF2, ATOH7, BACH1, BACH2, BARHL1, BARX1, BARX2, BATF, BATF3, BHLHE22, BHLHE23, BHLHE40, CDX1, CDX2, CDX4, CEBPA, CREB1, CTCF, CUX1, CUX2, DLX5, DRGX, DUXA, EBF1, EBF3, EGR1, EHF, ELF1, ELF2, ELF3, ELF4, ELF5, EMX1, ERF, ERG, ESR2, ESRRA, ESRRB, ESX1, ETS1, ETS2, ETV1, ETV2, ETV4, ETV5, ETV6, FERD3L, FLI1, FOS, FOSL1, FOSL2, FOXA1, FOXA2, FOXB1, FOXC1, FOXC2, FOXD2, FOXE1, FOXG1, FOXH1, FOXK1, FOXK2, FOXN3, FOXP2, GABPA, GLI2, GLI3, GLIS2, GSX2, HES1, HES2, HES6, HES7, HESX1, HIF1A, HINFP, HNF4A, HNF4G, HOXA1, HOXA10, HOXA2, HOXB13, HOXB2, HOXB4, HOXB5, HOXB6, HOXD13, HOXD3, HOXD4, HOXD9, IKZF1, INSM1, IRF1, IRF3, IRF4, IRF7, IRF8, ISL2, JDP2, JUN, JUNB, JUND, KLF10, KLF11, KLF15, KLF16, KLF17, KLF2, KLF3, KLF4, KLF5, KLF6, KLF9, LEF1, LHX2, LHX5, LIN54, LMX1A, MAFF, MAFK, MAZ, MEF2A, MEF2B, MEF2C, MEF2D, MEIS1, MEIS2, MEIS3, MGA, MIXL1, MLX, MNX1, MSC, MSGN1, MTF1, MYB, MYF5, MYF6, MYOD1, MYOG, MZF1, NEUROD1, NEUROD2, NEUROG2, NFAT5, NFATC2, NFATC4, NFE2, NFIB, NFIC, NFIX, NHLH1, NHLH2, NKX2-3, NKX2-5, NKX2-8, NKX6-1, NR1D1, NR1D2, NR1H4, NR1I3, NR2C1, NR2C2, NR2F1, NR2F2, NR3C1, NR3C2, NR4A1, NR4A2, NR5A1, NR6A1, NRF1, OLIG2, OLIG3, ONECUT1, ONECUT3, OSR1, OVOL1, OVOL2, PAX3, PAX4, PBX1, PBX2, PBX3, PDX1, PHOX2A, PHOX2B, PKNOX2, PLAG1, PLAGL2, POU1F1, POU2F1, POU2F2, POU2F3, POU3F1, POU3F2, POU3F3, POU3F4, POU4F1, POU4F2, POU4F3, POU5F1, POU5F1B, PPARD, PPARG, PRDM1, PRDM4, PROP1, PRRX2, RARA, RAX, RREB1, RUNX1, RUNX3, RXRB, RXRG, SMAD3, SNAI1, SNAI3, SOHLH2, SOX10, SOX12, SOX13, SOX14, SOX15, SOX18, SOX2, SOX21, SOX4, SOX8, SOX9, SP1, SP2, SP3, SP4, SP8, SP9, SPDEF, SPI1, SPIB, SPIC, SREBF1, SREBF2, SRY, STAT1, STAT3, TBP, TBX15, TBX18, TBX4, TBX5, TCF3, TCF4, TCF7, TCF7L1, TCF7L2, TCFL5, TEAD3, TFAP2A, TFAP2B, TFAP2C, TFAP2E, TFAP4, TFDP1, TFE3, TFEB, TFEC, TGIF1, TGIF2, TGIF2LY, THAP1, THAP11, THRB, TLX2, TP63, TP73, UNCX, VAX2, VENTX, VEZF1, VSX1, VSX2, YY1, ZBTB14, ZBTB18, ZBTB26, ZBTB32, ZBTB33, ZBTB6, ZBTB7C, ZIC3, ZKSCAN5, ZNF135, ZNF136, ZNF148, ZNF16, ZNF24, ZNF263, ZNF282, ZNF317, ZNF354C, ZNF384, ZNF410, ZNF460, ZNF528, ZNF652, ZNF684, ZNF740
Column: pnas.2212578120.sd06.xlsx-Motif_vAE_comparedtoE8_5mNCCval-Unnamed_2
Caption: Dataset S06 (XLSX)  Click here for additional data file

Genes (722): AAK1, ABCA1, ABHD3, ABRAXAS2, ACBD5, ACER3, ACSBG1, ACTR8, ACVR1C, ADAM9, ADAMTS18, ADD1, AEBP2, AGAP2, AGFG2, AGO1, AGPS, AKT1, AKTIP, ALKBH5, ALX4, ANAPC16, ANKRD13B, ANKRD13C, ANKRD17, ANKRD52, ANKRD54, ANO6, APBB2, APOC2, APOC4, APP, ARHGAP24, ARHGAP29, ARHGAP31, ARHGEF10, ARHGEF17, ARHGEF18, ARHGEF7, ARID4A, ARID4B, ARIH1, ARL4C, ARMC8, ARNT2, ARX, ASAP1, ASF1A, ASF1B, ASXL2, ASXL3, ATAD2, ATE1, ATF6B, ATG7, ATP2B2, ATP2C1, ATXN1, ATXN7L1, BAHD1, BAMBI, BCL11B, BCL2L11, BCL6, BEND4, BICC1, BLCAP, BLOC1S5, BNC2, BRMS1L, BTG1, C2CD2, C3orf18, CADM2, CALM1, CAMK2N1, CAMTA2, CAPZA1, CC2D1A, CCDC88A, CCND1, CCND2, CCNJ, CD226, CDC14A, CDC27, CDCA7, CDH20, CDH6, CDK19, CDK2, CDK6, CDKN1A, CECR2, CELF1, CELF2, CERS6, CFL2, CHD2, CIP2A, CIRBP, CLIP4, CLOCK, CNOT6, CNOT6L, COL17A1, COMMD9, CORO2B, CPEB1, CPEB2, CREB5, CREBRF, CRIM1, CRK, CROT, CRTC2, CSNK1A1, CTSA, CTTNBP2NL, CUL3, CXADR, CYB561D1, CYFIP2, CYP26B1, DAPK2, DAZAP2, DCAF6, DCAF7, DCUN1D1, DDHD1, DENND5B, DERL2, DGKE, DHX40, DKK1, DNAJA2, DNAJC27, DOCK2, DPP3, DPP8, DPYSL5, DRD1, DSN1, DUSP2, DYRK2, E2F2, E2F5, E2F7, ECT2, EDNRB, EEIG1, EIF4B, EIF5, ELAVL2, ELK4, ELOA, ELOVL6, EMSY, ENTREP2, EPAS1, EPGN, EPHA2, EPHA5, EPHA7, ERBB4, ERI1, ERICH3, ESR1, ETV1, EXPH5, EZH1, F3, FAM117A, FAM13C, FAM168A, FAM168B, FAM169A, FAM219B, FAM222B, FAM78A, FBXL3, FBXL4, FBXO10, FBXO11, FBXO41, FEM1C, FGD4, FGD5, FGF10, FGF19, FGF9, FILIP1L, FLT1, FMC1-LUC7L2, FMR1, FNDC3A, FOXF2, FOXI1, FOXJ2, FOXJ3, FOXL2, FOXN4, FRK, FRMD4A, FSD1L, FYCO1, FZD3, FZD6, GABRB1, GATAD2B, GDF11, GGACT, GIGYF1, GINM1, GINS1, GINS4, GLDN, GLIS3, GNAL, GNB5, GNPTG, GOLGA1, GPC6, GPR137C, GPR146, GPR6, GRHL2, GUF1, HAPSTR1, HAUS6, HBP1, HCFC2, HDAC4, HHIP, HIC2, HIF1AN, HIP1, HIPK3, HIVEP2, HLF, HMBOX1, HNRNPUL1, HNRNPUL2, HS2ST1, HS3ST4, IFNLR1, IGF2BP1, IKZF2, IL1RAPL1, INHBB, INO80, INTS6, IP6K1, IPO7, IQSEC1, IQSEC2, IRAK2, IRF2, IRF2BP2, IRF9, ISM2, ITFG1, ITGB3, ITGB4, ITGB8, ITIH5, JAZF1, JOSD1, JPT1, KANSL1, KAT2B, KAT6A, KBTBD2, KCNA1, KCNB1, KCND2, KCTD16, KDM1B, KDM2A, KIF26B, KIF3B, KIRREL1, KLF12, KLF13, KLF3, KLHL18, KLHL28, KMT2A, KMT2C, KMT5B, KPNA2, KREMEN1, LAMA3, LAMP2, LATS2, LCLAT1, LCOR, LEF1, LEFTY1, LEFTY2, LHX6, LHX8, LIF, LIN52, LMO3, LMX1A, LRIT1, LRMDA, LRP8, LRRC4C, LTAP1, LUC7L2, LYPD6, MACC1, MAL2, MAML1, MANEAL, MAP1B, MAP3K1, MAP3K11, MAP3K2, MARCHF11, MARCHF8, MAST3, MBD2, MBNL1, MBNL2, MBNL3, MCCD1, MCL1, MED12L, MEF2A, MEF2C, MEGF11, METAP1, MEX3A, MEX3B, MFAP3L, MFN1, MFN2, MGAT5, MICAL3, MIER3, MINK1, MIXL1, MKNK2, MKRN1, MLLT6, MMP24, MNT, MOSPD2, MRPS25, MSH3, MSL1, MTERF4, MTF1, MTMR3, MTMR4, MTUS1, MXI1, MYBL1, MYCN, MYLK, MYOCD, MYRF, MYT1L, NAPEPLD, NCOA7, NECAP1, NEK9, NETO1, NEUROD1, NEUROD4, NFIA, NFIB, NFYA, NHSL3, NKX3-2, NNAT, NOL4L, NOL7, NOS1AP, NPAS3, NR2C1, NR2C2, NR2F2, NR4A2, NR4A3, NTN4, NUFIP2, OLIG2, ONECUT1, OPCML, ORMDL3, OSBPL5, OSTM1, OTC, OTUD4, OXR1, PACS2, PAK2, PAK3, PAK5, PALLD, PAN3, PANK3, PAQR3, PARP6, PARP8, PARVA, PAX5, PAX6, PBX3, PCBD1, PCBP3, PCDH1, PCDH7, PCDHA1, PCDHA10, PCDHA11, PCDHA12, PCDHA13, PCDHA2, PCDHA3, PCDHA4, PCDHA5, PCDHA6, PCDHA7, PCDHA8, PCDHA9, PCDHAC1, PCDHAC2, PCGF5, PDE3A, PEAK1, PFKP, PFN2, PGBD5, PHACTR4, PHC3, PHF2, PHF6, PHLPP2, PHYHIPL, PIP4K2A, PKN2, PLAG1, PLAGL2, PLEKHA3, PLEKHM1, PLXDC2, PLXNA1, PMPCB, POLE3, POLK, POU6F1, PPARGC1B, PPP1R9A, PPP3R1, PPP6C, PRDM16, PRDM4, PRDM8, PRR16, PRRG1, PRRX1, PSD3, PTGDR, PTPN21, PTPN4, PTPRD, PURB, PXYLP1, QSER1, QTMAN, RAB11A, RAB11FIP1, RAB11FIP5, RAB22A, RAB5C, RABEP1, RAD23B, RALGDS, RAPGEFL1, RASAL2, RASSF2, RB1CC1, RBBP6, RBBP7, RBL1, RBM33, RBMS2, RECK, REEP3, REPS2, REST, RETREG3, RGL1, RGMA, RGMB, RGS17, RHOC, RICTOR, RNF150, RNF216, RNF38, RNF6, ROCK2, RORA, RORB, RPS6KA1, RPS6KA3, RPS6KA5, RRAGD, RSBN1, RSBN1L, RSF1, RSRC2, RTN1, RUBCN, RUNX1, RYR2, SAMD12, SAMD14, SAR1B, SASS6, SATB1, SBF1, SCN1A, SCN5A, SCRT2, SDC1, SETBP1, SHC4, SHF, SIK1, SIPA1L3, SIRPA, SKIDA1, SKOR1, SLAIN2, SLC16A12, SLC16A9, SLC17A6, SLC22A23, SLC25A27, SLC25A40, SLC2A4, SLC40A1, SLC49A4, SLC67A2, SLC6A9, SLC9A7, SLF1, SLITRK3, SMAD2, SMARCC2, SMNDC1, SMTNL2, SNRK, SNX12, SNX21, SNX30, SOWAHC, SP3, SP4, SP9, SPOP, SPRED1, SPRTN, SRCIN1, SRI, SRSF12, SS18L1, SSR1, SSX2IP, ST3GAL1, ST8SIA2, ST8SIA3, STK38L, STOX2, SUCO, SUV39H1, SYAP1, SYDE1, SYNC, SYNRG, SYT9, TAF1D, TAL1, TANC2, TAOK2, TAPT1, TARDBP, TBC1D20, TBC1D30, TBC1D8B, TBCEL, TCF20, TEFM, TENT5C, TESK2, TET1, TET2, TET3, TFAP4, TGFBR2, THSD7A, TIAM1, TIPARP, TLE4, TMCC1, TMEM123, TMEM170B, TMEM260, TMEM64, TMUB2, TMX1, TNFAIP1, TNIK, TNKS2, TNRC18, TNRC6C, TNS1, TOGARAM1, TOR1B, TOX, TOX3, TP53INP1, TP53INP2, TRAPPC14, TRHDE, TRIM2, TRIM36, TRIM71, TRIM8, TRIP11, TRIR, TRPM3, TRPV6, TSHZ2, TSHZ3, TSLIG3A, TSLP, TTC9, TUBGCP6, TUSC2, TWF1, TXNIP, UBE2B, UBE2J1, UBE2Q2, UBE2R2, UBE2W, UBE3A, UBR3, UEVLD, ULK1, UNC80, UNK, UNKL, USP24, USP42, USP46, USP53, VAMP2, VEGFA, VLDLR, VPS53, VSX1, WDR1, WDR20, WDR26, WDR37, WEE1, WFS1, WNT9A, WNT9B, YOD1, YPEL2, YTHDF3, YWHAZ, ZBTB11, ZBTB12, ZBTB18, ZBTB20, ZBTB41, ZBTB43, ZBTB44, ZBTB47, ZBTB5, ZBTB6, ZBTB7A, ZC3H12C, ZCCHC24, ZDHHC8, ZDHHC9, ZFHX4, ZFP36L2, ZFP91, ZFPM2, ZFX, ZFYVE26, ZKSCAN1, ZMYND11, ZNF148, ZNF2, ZNF213, ZNF226, ZNF362, ZNF367, ZNF385A, ZNF436, ZNF507, ZNF512B, ZNF597, ZNF697, ZNF704, ZNF800, ZNF827, ZNFX1, ZNRF3
Column: pnas.2212578120.sd29.xlsx-3p_tagrets-Ortholog_of_target_gene
Caption: Dataset S29 (XLSX)  Click here for additional data file

Genes (721): AAK1, ABCA1, ABHD3, ABRAXAS2, ACBD5, ACER3, ACSBG1, ACTR8, ACVR1C, ADAM9, ADAMTS18, ADD1, AEBP2, AGAP2, AGFG2, AGO1, AGPS, AKT1, AKTIP, ALKBH5, ALX4, ANAPC16, ANKRD13B, ANKRD13C, ANKRD17, ANKRD52, ANKRD54, ANO6, APBB2, APOC2, APOC4, APP, ARHGAP24, ARHGAP29, ARHGAP31, ARHGEF10, ARHGEF17, ARHGEF18, ARHGEF7, ARID4A, ARID4B, ARIH1, ARL4C, ARMC8, ARNT2, ARX, ASAP1, ASF1A, ASF1B, ASXL2, ASXL3, ATAD2, ATE1, ATF6B, ATG7, ATP2B2, ATP2C1, ATXN1, ATXN7L1, BAHD1, BAMBI, BCL11B, BCL2L11, BCL6, BEND4, BICC1, BLCAP, BLOC1S5, BNC2, BRMS1L, BTG1, C2CD2, C3orf18, CADM2, CALM1, CAMK2N1, CAMTA2, CAPZA1, CC2D1A, CCDC88A, CCND1, CCND2, CCNJ, CD226, CDC14A, CDC27, CDCA7, CDH20, CDH6, CDK19, CDK2, CDK6, CDKN1A, CECR2, CELF1, CELF2, CERS6, CFL2, CHD2, CIP2A, CIRBP, CLIP4, CLOCK, CNOT6, CNOT6L, COL17A1, COMMD9, CORO2B, CPEB1, CPEB2, CREB5, CREBRF, CRIM1, CRK, CROT, CRTC2, CSNK1A1, CTSA, CTTNBP2NL, CUL3, CXADR, CYB561D1, CYFIP2, CYP26B1, DAPK2, DAZAP2, DCAF6, DCAF7, DCUN1D1, DDHD1, DENND5B, DERL2, DGKE, DHX40, DKK1, DNAJA2, DNAJC27, DOCK2, DPP3, DPP8, DPYSL5, DRD1, DSN1, DUSP2, DYRK2, E2F2, E2F5, E2F7, ECT2, EDNRB, EEIG1, EIF4B, EIF5, ELAVL2, ELK4, ELOA, ELOVL6, EMSY, ENTREP2, EPAS1, EPGN, EPHA2, EPHA5, EPHA7, ERBB4, ERI1, ERICH3, ESR1, ETV1, EXPH5, EZH1, F3, FAM117A, FAM13C, FAM168A, FAM168B, FAM169A, FAM219B, FAM222B, FAM78A, FBXL3, FBXL4, FBXO10, FBXO11, FBXO41, FEM1C, FGD4, FGD5, FGF10, FGF19, FGF9, FILIP1L, FLT1, FMC1-LUC7L2, FNDC3A, FOXF2, FOXI1, FOXJ2, FOXJ3, FOXL2, FOXN4, FRK, FRMD4A, FSD1L, FYCO1, FZD3, FZD6, GABRB1, GATAD2B, GDF11, GGACT, GIGYF1, GINM1, GINS1, GINS4, GLDN, GLIS3, GNAL, GNB5, GNPTG, GOLGA1, GPC6, GPR137C, GPR146, GPR6, GRHL2, GUF1, HAPSTR1, HAUS6, HBP1, HCFC2, HDAC4, HHIP, HIC2, HIF1AN, HIP1, HIPK3, HIVEP2, HLF, HMBOX1, HNRNPUL1, HNRNPUL2, HS2ST1, HS3ST4, IFNLR1, IGF2BP1, IKZF2, IL1RAPL1, INHBB, INO80, INTS6, IP6K1, IPO7, IQSEC1, IQSEC2, IRAK2, IRF2, IRF2BP2, IRF9, ISM2, ITFG1, ITGB3, ITGB4, ITGB8, ITIH5, JAZF1, JOSD1, JPT1, KANSL1, KAT2B, KAT6A, KBTBD2, KCNA1, KCNB1, KCND2, KCTD16, KDM1B, KDM2A, KIF26B, KIF3B, KIRREL1, KLF12, KLF13, KLF3, KLHL18, KLHL28, KMT2A, KMT2C, KMT5B, KPNA2, KREMEN1, LAMA3, LAMP2, LATS2, LCLAT1, LCOR, LEF1, LEFTY1, LEFTY2, LHX6, LHX8, LIF, LIN52, LMO3, LMX1A, LRIT1, LRMDA, LRP8, LRRC4C, LTAP1, LUC7L2, LYPD6, MACC1, MAL2, MAML1, MANEAL, MAP1B, MAP3K1, MAP3K11, MAP3K2, MARCHF11, MARCHF8, MAST3, MBD2, MBNL1, MBNL2, MBNL3, MCCD1, MCL1, MED12L, MEF2A, MEF2C, MEGF11, METAP1, MEX3A, MEX3B, MFAP3L, MFN1, MFN2, MGAT5, MICAL3, MIER3, MINK1, MIXL1, MKNK2, MKRN1, MLLT6, MMP24, MNT, MOSPD2, MRPS25, MSH3, MSL1, MTERF4, MTF1, MTMR3, MTMR4, MTUS1, MXI1, MYBL1, MYCN, MYLK, MYOCD, MYRF, MYT1L, NAPEPLD, NCOA7, NECAP1, NEK9, NETO1, NEUROD1, NEUROD4, NFIA, NFIB, NFYA, NHSL3, NKX3-2, NNAT, NOL4L, NOL7, NOS1AP, NPAS3, NR2C1, NR2C2, NR2F2, NR4A2, NR4A3, NTN4, NUFIP2, OLIG2, ONECUT1, OPCML, ORMDL3, OSBPL5, OSTM1, OTC, OTUD4, OXR1, PACS2, PAK2, PAK3, PAK5, PALLD, PAN3, PANK3, PAQR3, PARP6, PARP8, PARVA, PAX5, PAX6, PBX3, PCBD1, PCBP3, PCDH1, PCDH7, PCDHA1, PCDHA10, PCDHA11, PCDHA12, PCDHA13, PCDHA2, PCDHA3, PCDHA4, PCDHA5, PCDHA6, PCDHA7, PCDHA8, PCDHA9, PCDHAC1, PCDHAC2, PCGF5, PDE3A, PEAK1, PFKP, PFN2, PGBD5, PHACTR4, PHC3, PHF2, PHF6, PHLPP2, PHYHIPL, PIP4K2A, PKN2, PLAG1, PLAGL2, PLEKHA3, PLEKHM1, PLXDC2, PLXNA1, PMPCB, POLE3, POLK, POU6F1, PPARGC1B, PPP1R9A, PPP3R1, PPP6C, PRDM16, PRDM4, PRDM8, PRR16, PRRG1, PRRX1, PSD3, PTGDR, PTPN21, PTPN4, PTPRD, PURB, PXYLP1, QSER1, QTMAN, RAB11A, RAB11FIP1, RAB11FIP5, RAB22A, RAB5C, RABEP1, RAD23B, RALGDS, RAPGEFL1, RASAL2, RASSF2, RB1CC1, RBBP6, RBBP7, RBL1, RBM33, RBMS2, RECK, REEP3, REPS2, REST, RETREG3, RGL1, RGMA, RGMB, RGS17, RHOC, RICTOR, RNF150, RNF216, RNF38, RNF6, ROCK2, RORA, RORB, RPS6KA1, RPS6KA3, RPS6KA5, RRAGD, RSBN1, RSBN1L, RSF1, RSRC2, RTN1, RUBCN, RUNX1, RYR2, SAMD12, SAMD14, SAR1B, SASS6, SATB1, SBF1, SCN1A, SCN5A, SCRT2, SDC1, SETBP1, SHC4, SHF, SIK1, SIPA1L3, SIRPA, SKIDA1, SKOR1, SLAIN2, SLC16A12, SLC16A9, SLC17A6, SLC22A23, SLC25A27, SLC25A40, SLC2A4, SLC40A1, SLC49A4, SLC67A2, SLC6A9, SLC9A7, SLF1, SLITRK3, SMAD2, SMARCC2, SMNDC1, SMTNL2, SNRK, SNX12, SNX21, SNX30, SOWAHC, SP3, SP4, SP9, SPOP, SPRED1, SPRTN, SRCIN1, SRI, SRSF12, SS18L1, SSR1, SSX2IP, ST3GAL1, ST8SIA2, ST8SIA3, STK38L, STOX2, SUCO, SUV39H1, SYAP1, SYDE1, SYNC, SYNRG, SYT9, TAF1D, TAL1, TANC2, TAOK2, TAPT1, TARDBP, TBC1D20, TBC1D30, TBC1D8B, TBCEL, TCF20, TEFM, TENT5C, TESK2, TET1, TET2, TET3, TFAP4, TGFBR2, THSD7A, TIAM1, TIPARP, TLE4, TMCC1, TMEM123, TMEM170B, TMEM260, TMEM64, TMUB2, TMX1, TNFAIP1, TNIK, TNKS2, TNRC18, TNRC6C, TNS1, TOGARAM1, TOR1B, TOX, TOX3, TP53INP1, TP53INP2, TRAPPC14, TRHDE, TRIM2, TRIM36, TRIM71, TRIM8, TRIP11, TRIR, TRPM3, TRPV6, TSHZ2, TSHZ3, TSLIG3A, TSLP, TTC9, TUBGCP6, TUSC2, TWF1, TXNIP, UBE2B, UBE2J1, UBE2Q2, UBE2R2, UBE2W, UBE3A, UBR3, UEVLD, ULK1, UNC80, UNK, UNKL, USP24, USP42, USP46, USP53, VAMP2, VEGFA, VLDLR, VPS53, VSX1, WDR1, WDR20, WDR26, WDR37, WEE1, WFS1, WNT9A, WNT9B, YOD1, YPEL2, YTHDF3, YWHAZ, ZBTB11, ZBTB12, ZBTB18, ZBTB20, ZBTB41, ZBTB43, ZBTB44, ZBTB47, ZBTB5, ZBTB6, ZBTB7A, ZC3H12C, ZCCHC24, ZDHHC8, ZDHHC9, ZFHX4, ZFP36L2, ZFP91, ZFPM2, ZFX, ZFYVE26, ZKSCAN1, ZMYND11, ZNF148, ZNF2, ZNF213, ZNF226, ZNF362, ZNF367, ZNF385A, ZNF436, ZNF507, ZNF512B, ZNF597, ZNF697, ZNF704, ZNF800, ZNF827, ZNFX1, ZNRF3
Column: pnas.2212578120.sd29.xlsx-3p_target_list_formatted-FMR1
Caption: Dataset S29 (XLSX)  Click here for additional data file

Paper: PMC9963983 (part 4 of 4)
